Paper: PMC6401094 (part 3 of 3)
Source: Rummagene, which extracts columns of genes from supplementary tables. Genes are given as human symbols even where the study used another organism, and not in the table's order.

Column: 41467_2019_9024_MOESM6_ESM.xlsx-Fig_3c-Unnamed_3
Caption: the PRIDE40 partner repository with the dataset identifier PXD009994. The source data underlying Figs. **1a**  Source Data
Genes (1051): TMEM176A MAVS CCDC90B DNLZ BRPF3 HNRNPLL ABCB7 CCDC184 FAM110B OTULIN DAPL1 NLGN2 ANKRD37 HINT2 NDUFV3 SMYD2 ACSL5 SUPV3L1 ADAM28 GDAP1 PLD5 TRIAP1 KIF12 APCDD1L MPDU1 ZCCHC24 HSDL1 NLN SDHB MRPL22 PPP1R3D FASTK HIVEP1 NDUFA11 RAD51 EXD2 MRPS18B HHEX OAT COQ5 NDUFV2 KCTD18 ISOC2 ABHD10 MGME1 UBE3B TMEM141 CYP24A1 DAP3 VPS26C TIMMDC1 PLPP2 NFKBID HSPBAP1 CPNE3 KHDC1 GLRX5 SDHAF2 NR3C1 UBL4B MRPL14 NDUFC1 ZNF202 POLRMT SLC6A1 POLR1G DCAF15 APOL3 PDK2 SUCLG2 ITPK1 ALAS1 ATP6V1C2 ZBTB6 TUFM TTC28 PNPLA3 MACC1 ZNF26 DPYSL4 TSPO M1AP GLT8D1 C5orf46 NDUFS2 MRPL19 EIF4EBP2 AASS SLC1A3 P4HA1 CLPX PCMTD2 ZNF428 MPPED2 MRM3 LACTB MALSU1 L2HGDH HSCB NSG1 SAMD1 EIF4E2 MAOB ALDH7A1 TIMM23 GRSF1 NARS2 COX6B1 IDH3A DMRTA2 JARID2 GLUD2 ATP5IF1 COX14 SAMM50 TBC1D15 SDS ODF2L ACADS IDH3G CARD19 ANKRD13D NDUFA10 TACO1 THAP9 IVD COA1 GREB1L CARS2 CCDC191 GUF1 APOO IFT57 PPCS PNMA6A HADHA CASP3 ZBED2 MICU1 TST CA5B NDUFS8 SLC51B MT-ND4L XK AK4 GJB2 DOCK8 ZNFX1 FAM171B MT-CO1 AARS2 IMPA1 ASPNAT APOOL PHB1 PPA2 NDUFC2 SLC11A2 DECR1 SLC25A3 CYP27A1 CHCHD10 SLC25A23 PCDHAC2 NDUFA12 LRP4 ICOSLG PPM1K FOCAD GLUD1 GSTM4 TMEM18 TTC19 ARHGAP20 AIFM3 MPC1 PMPCB CBX6 SLC25A22 TIMM13 CASP9 LGALS2 ARL9 FKBP9 PLEKHJ1 GLUL TCIRG1 GCAT GPX4 MRPL11 RAB38 SPATA7 NDUFB4 FKBP8 ACSL1 KCNMB3 MYBPH ZDHHC20 ERAP2 ZNF200 GRK6 SLC25A42 RPUSD4 SP9 MEOX1 ECHDC2 MIEF1 PPP1R3E CPT1A RRP15 ZNF862 GSTM5 SLC6A13 SDC3 ZNF710 METTL4 OXA1L FAHD1 MRPL37 DCAF5 YKT6 TM9SF4 MRPS9 KCTD6 PLAAT3 SUCLA2 KIAA0930 RALGAPA1 FDXR DHODH NUP58 HADHB NME4 NF1 SLC41A1 TLR2 SLC25A24 PLGRKT KLHL29 ERAL1 IFI6 MRPS35 ETHE1 MIPEP PDK1 IDNK TMCO6 HTRA2 EXOSC8 MMUT ARMCX2 SIRT5 TYW2 NLRX1 COXFA4L2 MTX2 IMPA2 SYNJ2BP PSMG4 MTFP1 GLCE PHB2 UBE3C MRPS16 PPIF TMPPE OSGEPL1 TMLHE OCIAD2 WSB1 IDH2 CDRT4 SLC25A14 MMAB MRPS26 CD72 SMG9 ACAT1 LRRK1 RNF138 THNSL1 ZNF223 CKS2 BPHL MRPL46 YARS2 S1PR4 BCL2L1 MRPL42 TCAF1 DAP NME7 TRMT10C SNX19 UCHL5 GCDH SLIRP SDHAF1 MGST1 CHCHD3 PRDX5 HEATR6 ALDH1L2 PYCR2 CMC4 PRDX1 TXNRD2 SAMD13 LYSMD2 MRPL52 OXSM SLC25A4 PAGE5 KCTD12 CHCHD6 HRNR CCDC51 ARMC10 ATP5MJ ZKSCAN1 MRPL9 GPAT2 FIRRM KGD4 OTC MTRFR COA3 TPPP TRNT1 POLG2 MTIF2 C2orf68 ACO1 EFEMP1 NDUFB6 CIAPIN1 MRPL44 CREBL2 RNF115 PDP1 ACAA2 PYROXD2 FASTKD4 HPDL CMPK2 SPATA9 MORN1 ADGRF4 NT5DC3 ULK4 PDHA2 MYH10 TTLL1 MPP2 FEN1 GSDMC PTCD3 PGM2L1 SLITRK3 ATP5MK MAFF CHCHD2 SPMIP4 ZNF230 ANKRD44 PLK2 TTLL4 ATRNL1 ETFA PDF ANKRD33B HCCS RIMS3 FAM181B PHYHIP NACC2 SDHAF3 ATP5MG OPA1 COA7 SARDH ATPAF1 MTX3 FOXN4 AK3 SOX4 VWA5B1 TFAM PGAM5 ZNF48 MRPL28 MRPS25 B3GNT4 ATP5MF COA4 ARTN RBFA UQCRC1 ATP5PF TTC21B TSFM MTCH2 AGBL3 ABLIM2 TRABD PLXNC1 CYCS COX5B SLC25A31 ALDH6A1 TNRC18 BDH1 SPMIP5 PUS10 MRPL45 APBB2 CLPP NEK9 SPATA2L TNNC1 DHRS3 TMEM223 GART MICU2 DLAT TAGLN NDUFS3 S100A10 TXNDC16 LRP11 CKS1B ATP5F1A MOCOS MFF TRPT1 NOD1 MCCC2 NDUFB9 CISD1 SLC25A10 TOP1MT ZNHIT3 FXYD2 PICK1 SERPINA5 GLDC QTRT1 ALDH16A1 MAPK11 CYB5R1 NDUFC2-KCTD14 SLC25A35 RTP3 TAOK3 SLC25A16 ILF3 MYOM2 SREBF2 ZNF7 C18orf63 USP54 CALHM2 PTPRH PFKL GHITM GALNT18 LIAS SFXN3 SHPRH ARGLU1 UBE2H UST CTU2 C5orf63 TMEM132A SLC25A13 GSTM1 SLC25A34 CTNNBIP1 DIABLO NDUFA7 PARS2 FH DBT SLC37A4 MICOS10 MRPS10 LRIT3 ITGB5 BRD8 TRIM42 MTERF1 CDK5RAP1 ACADVL RMND1 DTNB MRPS2 ZNF782 COA5 TTC27 MRPS34 DDX49 MRPL20 POLDIP2 COX17 ABAT KCNK2 TTC32 BCKDK MTERF4 DNAAF3 GSTP1 PUS1 TRAP1 NDUFS1 CS ELMOD3 PJVK ANAPC13 ARG2 PNPT1 UQCRQ FAM234A MTG1 EVC2 ACSS3 ZBTB3 GTPBP8 MYD88 EEF1G HKDC1 TXN2 VDAC2 WIPF3 MPST BDNF MDH2 LUC7L MRPS11 GADD45GIP1 RNF144B IFT27 ACOT1 COQ4 HSPD1 RASSF8 FN3K RDH13 CHAC1 BNIP3L CYC1 MRPL38 LRP2 ZNF625 HIGD2A SLC25A36 PHYKPL IBA57 SLC25A26 TIMM17B XKR9 NDUFS4 LARS2 SLC25A20 NHSL2 RGS3 NMNAT3 AREG BMP6 SLC25A52 DARS2 ATP5ME BRI3BP IRX6 SLC9B1 COX6A1 PDP2 PGF MRPS7 PACS2 C6orf118 NDUFAB1 STARD7 FOXB1 ADGB ZNF875 ABCB8 CSPG5 SLC25A32 TNFRSF19 PCYOX1L RAD51C GRPEL1 COQ8A EXOC3 TIMM10 NDUFAF4 POLD4 FDX1 PTGES2 CEND1 MRPL54 ICA1L MRPS14 LRRC8D HIBCH HINT3 ANKRD34C AMT MICOS13 FAM222A FSIP2 TFB2M PRELID1 MRPL2 OGDH PLAAT2 MRPS6 HSPA9 PPOX MRPL41 ETFB NOA1 CYP1B1 C14orf119 YRDC AIM2 UQCRFS1 FRMD6 DHX30 TIMM9 ANGEL2 UQCC6 ECH1 NDUFV1 SFXN5 SLC25A44 ATAD3C OMA1 ACAD9 PTRH2 MRPL40 ZDHHC14 MRPS23 ZNF678 SHMT2 VPS35L HMGCS2 ZMAT2 GATM SS18L2 FHIP1B PLEKHO1 FASTKD2 PITRM1 DOK7 FOXRED1 HAX1 LETMD1 TRAF6 ALDH5A1 TMEM144 BTN2A2 UQCRC2 RPS6KA6 LRRC28 SIRT1 NAGS PSTPIP2 MRPS31 TFAP4 COQ8B DHFR KCNAB3 HEXD ZC2HC1C LINGO3 TOMM22 SMPDL3A ABCB6 DDX28 AASDHPPT PAX9 WARS2 MCAT ACOX2 CPOX NSD3 MIX23 BAD CREB3L4 AGAP2 TIMM29 FASTKD3 ATAD3B PDPR CASQ1 STX11 GLYATL2 TMEM179 DHTKD1 DHRS7 COX4I1 KCNH3 SQOR HK1 SP140 SLC25A46 USP48 TMEM71 PILRB GLS A4GALT DYNC2H1 SGIP1 COXFA4 CCM2 GPN1 WDR70 ACO2 TMEM11 PDHB PGAP4 MRPL47 CCDC120 DMAC2 TMIGD1 XAF1 SRBD1 CEACAM19 TRAM1L1 IL11 COX6C MRPL1 CMC2 LMTK1 TIMM17A CMSS1 TOMM5 MRPS22 SPTLC2 HADH ZNF467 CREBZF PAGE1 ATP5MF-PTCD1 NDUFA1 PRORP ELK3 UPP2 ATP5MGL ANKRD52 MRPS15 SUV39H2 DNASE1L2 SLC35F2 VDAC3 ARMC1 HAUS3 NGDN COX15 MRM1 PPP3CB TMEM126B TIMCC ADNP2 DNA2 CAMTA2 MRPL10 DLD SFXN2 MIMS1 GREB1 LONP1 TEFM LRRC57 OCIAD1 MRPL51 TBC1D32 VARS2 NCCRP1 EIF2A SPACA9 MT-CYB PPFIBP2 HEATR1 ZNF19 ATP5PB LRP12 MIGA1 FSTL4 NUDT9 AFMID UQCC2 ECHS1 PCK2 NDUFB1 NOL6 SMIM14 ATAD1 NDUFAF2 GNG12 ZNF398 NRP1 ACOT2 DMGDH PTPMT1 MACIR MBTPS2 IFIT3 MTFR1L AFG3L2 MRPL58 GFER MTPAP MRPL23 ENY2 SDHAF4 RCAN2 PAPSS2 JADE1 NDUFA13 DEPTOR YJEFN3 CNKSR3 FBXW5 CCDC102B SMYD5 SPATA31G1 COX20 ZZEF1 MRPS5 CIBAR1 MRPL36 PCP4L1 REXO2 DTYMK GPT2 SLC25A25 SFXN1 UQCC3 C1QBP SSBP1 CORO7-PAM16 GSE1 TRIM3 CDC50A COX7A2L COQ3 MUL1 TF ATP5F1B AKAP1 RPL7L1 FBXO21 SIAH1 IDH3B ACADM NDUFB11 UGP2 PARP15 LRPPRC CPNE2 DNAJA3 ATAD3A HIGD1A SLC25A27 IMMP2L MTIF3 PAM16 HS2ST1 MCL1 MTFR1 MRPL43 ZNF596 GRPEL2 SYNJ2BP-COX16 ECHDC3 GPATCH8 MFSD12 NRDE2 SMIM12 MORC3 TRMU ALDH18A1 PARP9 HDHD5 MRPS21 MYORG HFE RICTOR RTKN RASGEF1C PDHX MYCBP TOMM40 DDT ZNF787 GTPBP6 HACD3 MRPL57 PMPCA HSDL2 COX10 MRPL21 ZNF615 OXCT1 ABHD11 MCCC1 TOMM70 MGARP NNT DGKA DPF1 FBXL12 ACSL4 MTHFD1L SDHA GFM1 NDUFB8 TMEM70 ARNT2 UTS2B AMBRA1 NDUFAF8 MTX1 PTCD1 FIS1 SCO2 MRPL12 MBOAT1 DNAAF9 SLC25A51 SLC25A5 HOXB9 CPT2 PDK3 ZNF211 HHIPL2 SMDT1 YME1L1 AFF1 FAM162A FGFR1OP2 SLC44A1 PDCD2L TIMM50 MFN1 ATP5PO NDUFA9 ALKBH3 PDHA1 MYH15 NIPSNAP2 CHRDL2 ADCY1 AR CARD16 SERPINB7 UQCC5 INTS14 STMP1 IMMT SNPH AGK SUCLG1 NUBPL RTKN2 CCR7 SLC6A2 NPY1R CHCHD1 DMAC2L ARMCX1 TOMM6 COXFA4L3 AURKAIP1 MCU UGT8 ENO4 RMDN3 ICAM3 NDUFA8 FRAT2 EARS2 IARS2 MXRA5 GPR87 NPTN FXN GPAM PARL TIMM44 CHCHD5 KLC4 FBP1 MTERF3 EML6 ATP5PD GTPBP3 NDUFB5 MRPS28 TSLIG2 MXD1 YIPF2 METTL25 DEGS1 SLC22A5 COX16 DOP1B ME2 SETD3 LAMB3 KIF16B GATB HEYL QDPR SLC25A6 DHRS2 RNF10 DHFR2 LETM1 SPSB3 COA6 CUEDC1 PNKD ALDH1B1 SACK1F ACADSB TEX47 ACOT8 BCL2L13 MANBAL TIMM8A ZNF445 PC HCFC1 PCF11 MECR DPY19L2 INTS6L CHCHD4 GLOD5 PRKAR2B MAOA NAT14 NOL7 IL18R1 CWC15 TOMM20

Column: 41467_2019_9024_MOESM6_ESM.xlsx-Fig_3c-Unnamed_4
Caption: the PRIDE40 partner repository with the dataset identifier PXD009994. The source data underlying Figs. **1a**  Source Data
Genes (1746): SPIRE2 SAFB2 GRB10 MEMO1 MPZL1 APOA4 IRAK3 TUSC1 PAQR4 CMKLR2 NOXA1 GALNT15 RFC3 VPS37C CD276 SLC49A4 CXCL16 TACSTD2 SLC27A4 MBOAT2 SPG21 HS3ST1 IL2RG NBPF14 YIF1A VPS51 FOXN2 ADAM32 MAN1C1 ABHD6 ANXA10 ENTPD4 MBNL3 LAMTOR4 ACSS2 RNF13 TOR1A KCNC1 GYG1 DPY19L4 DKKL1 TMEM256 NOS1AP SEC31A EGR3 PNMT AQP11 RUFY1 EAF1 VTA1 CUZD1 TTI1 CLEC7A TNXB SMU1 RIMBP3B C2CD4C KLHL2 MSH2 PLGLB2 BIRC6 PORCN CLTCL1 ST3GAL2 BRINP2 HMCN2 SOX15 LRRC15 SYT14 MAPK8IP3 ATG2A HIP1R MYO16 ZSWIM3 JTB CHI3L1 DMPK LRP2 GDE1 NRSN1 AGTR1 SYK RASA4B STPG3 SERINC5 PCED1B EDA ITGA4 NFE2L3 GALNT5 CEP295NL PSMB8 ZNF626 TBC1D3D SEMA3E TIPIN RFT1 PTGS1 NMB G6PD GUSB CTSZ ARMC8 CLCF1 SLC71A1 GCG PIGZ PLA2G12B RNASE12 COLGALT1 UBA5 CCN2 SEC23A CLIP4 FRAT1 TMEM150A AZIN1 USP9Y BZW1 SBSN KISS1R CGRRF1 TSPO PACSIN1 CNIH1 GOLPH3 TMEM131L RAB12 ZNF550 KCNIP2 CPLX2 CHIC1 FBXO46 PLEKHM3 ERI1 HBG2 RNF157 CCDC74A C18orf32 EPOR TEX14 COL4A3 SLC22A15 KLF5 DAP MSH5 LYN CSF1R TLL1 CAV2 TNPO3 PDZK1 TRAK2 GCNT3 MMP1 GLB1 BRAF ASIP SLC20A1 TMTC4 BRD10 ITGA9 PRR15 ZPR1 PLCH1 FAM86B1 ZNHIT6 ATP8A1 ARSK SLC7A6 VPS37A CNST RAPGEF1 LMX1A RUSF1 ADAMTS9 POGLUT3 GCM1 ANTXR1 ZNF213 C1orf54 CDK5R1 TECPR1 CCZ1 CACNB3 CD82 SYT6 SHROOM1 WNT4 PPA1 MED23 AGK ATP23 SPNS1 LHFPL2 EXOC3L1 MYCBPAP DLG4 VPS13D PLEKHM1 RGS14 NAP1L2 CAVIN1 SAYSD1 SDF2 IFI30 TGFA PADI3 APEX2 VTI1A SMARCD1 ZDHHC24 B3GAT1 GPBP1 YIF1B NSUN7 EPS15L1 VBP1 CREM THAP7 PEX6 MMP7 CIMIP2C PHLPP2 UBA7 PRRC1 SPPL3 LYPD3 DTWD1 SLC30A3 HSD11B2 JKAMP INHA CA4 TMEM108 DIDO1 TUFT1 RNASE1 CHP1 ZNF614 FIGN IST1 CRB1 AMHR2 ACSBG1 PDGFRB SLC35B2 TBC1D3F ACHE SPPL2A SLX9 ORM1 TMEM182 SYT13 MFSD8 PMF1-BGLAP TAMALIN TGFBR1 CEBPZ MINDY4 ACRBP RSU1 SEC13 WDTC1 GJB3 PLIN4 TYRP1 STX16 VAC14 TMEM54 RNF149 GAD1 ANAPC15 PTPRK NELL2 SIRPB1 RAD1 BCS1L SEC24B CLEC16A PGLYRP4 MREG ZXDC LGSN DOLPP1 ELAVL3 B4GALT2 DIPK1B PPP3CC BCAS1 TMBIM1 MTMR2 MYOM3 PCOLCE NHLRC1 ATP8B4 WNT2B EPHA2 CLINT1 SHISA2 BLOC1S5 SH2B1 RWDD2A ARHGEF33 CCDC93 DNMT3B IRX4 TLCD5 SPANXB1 TRIM33 PGS1 NME6 RAB8B SLC16A6 SYBU STAC2 ZNF229 CPE TTC33 ABCA13 EVL TSPAN14 MED17 LPAR6 FAM220A LIPT2 APLP2 SPANXA2 CD14 MAGEB2 GALNT8 PUSL1 STK39 SEMA7A AFTPH IFIT5 SLC7A11 SLC12A2 CA10 COCH SEC24C ADAM19 TMEM231 DERL3 CYSRT1 HSPA1L SEMA4D KCNJ15 TBC1D3B PDGFB VTN CCZ1B ATP6V0A1 ABCA1 RCN3 CEMIP2 TBC1D3C SEC31B KLF6 CEBPA ZNF37A VMA22 POU2F1 SAMD9 NALF1 ARRB2 SPHK2 TRUB1 SLC35B1 DLG1 WNT2 KCNK1 ARL14EP ACKR3 PRNP PRTG DRC5 JCAD MMRN2 FCSK CADPS2 SERPIND1 PLPP5 SQSTM1 TRAPPC14 NEGR1 PSAP ARHGAP11B ATP8B2 TRAF3IP3 COL8A1 PIGG TBC1D3G BMP2 NBPF12 SCARB1 SLF2 STAP1 KRT222 MOSPD1 FAAP24 ZMIZ1 FERMT3 RELL2 MMP19 PPP6R2 MANBA ASTN1 ANGPTL4 TRA2A AP1M2 ERC1 GRIPAP1 NRSN2 DNASE1 TGFB3 TMEM209 ELFN2 SLC9A7 GGT7 NUP214 GPR183 QSOX1 TIE1 APOB LRRC43 LY96 LSM1 PTPN22 MSH6 CHGB MICB PDGFD SNRK CYP2U1 SLC45A3 WASHC1 MTNAP1 CCDC122 ESR1 MAK16 CST3 ABHD17A LITAF CREG1 TVP23A MARCO SLC12A6 PCSK2 MPP4 CCL15 LUZP1 COMT PAIP2 RINL GYPC IL6 HSPA1A OAZ1 MTOR SPANXD PRR4 CACNA2D2 RAB26 USP27X CYP27C1 RPL11 LHFPL3 PTGR2 JAGN1 PAPPA2 CD83 APOE ACE WDR72 MTA3 DIP2C WASHC2C FAM177A1 ZNF530 ADGRE2 AGPAT4 ENTPD8 RUMY4 SMARCA2 TIPRL CCDC146 FOXI1 RDH5 TMEM178A ACKR2 DHRS4 RGS17 CCDC63 SHOC1 KLK8 SCAMP1 RNF182 CLDN9 PTK2 TMEM129 IFT172 ARHGAP25 LRG1 EBF1 CLUH ZNF526 PRDM10 TRAPPC2L RUBCN RCOR2 RAB5B TBC1D3K PRAF2 MAP4K2 UNC80 RNF121 SOS2 FZD3 ULBP3 UBE2B CNNM2 TMEM135 DACH1 OSBPL5 TSLIG3B TMEM198 COLGALT2 PPM1N LDAF1 TBC1D14 GFRA2 LDLRAD4 ZFP36 JAG2 HAPLN1 TMEM8B SLC25A35 RANBP2 RUNDC3A SUMF2 IL1R1 MRAS UBR1 LNP1 NEU3 TMEM131 PRIM1 DNAJC13 PRICKLE2 RHOBTB3 PLAGL1 FTCDNL1 TMC7 SNX22 UBE2A SEC24A PCSK1N CA13 TNNI3 EIF4ENIF1 AMBRA1 PHOSPHO2 PCDHA11 HSD17B6 RSPH3 EFNA5 POLE2 ZC4H2 DPYSL4 TMEM68 LURAP1 PPFIA3 FANCL ANKRD39 CMTM4 DIAPH2 ASGR1 GNG2 CALB1 ATP13A1 AGXT ARFGAP1 NPHP1 TCEANC2 COL1A1 ATXN7L2 PEF1 PHGR1 HEG1 RRAGA TMEM25 TIGD6 GPR108 RET SLC15A3 THBS4 GNPDA1 CITED4 RRAGC AGFG1 S1PR1 RYR3 PLOD1 LRP1B SYTL3 OXLD1 ADGRG5 FGFR2 ARC FKBP9 SERPINA1 IGFBP3 ARPC1B RAB11FIP1 CPLX1 SPTAN1 PKN3 CDKL1 B3GNT2 MMP3 PRPS2 PHKA1 PPP1R11 GNPTAB MTFR2 BTNL9 SPATC1L KBTBD4 MPPED2 FAM110A USF2 TMIE CAAP1 CALM1 TMUB2 APBA2 CTSB ARHGAP19 CAB39L GRK4 AP2A2 DNAJC16 ARAP1 LAPTM4A IGFBP5 HACL1 ZFP90 FUT4 GABRD GSTM2 C11orf91 RTCB DLX1 ATP6V0D2 CA11 ITPR3 ISOC1 MAN1B1 NLRP2 DENND5A AMACR DRC2 AP1S3 GNAZ KCNIP1 SREBF2 PDPN EPS8L3 MS4A6E AKAP9 GPRC5A HOOK2 TINAG FJX1 CDKAL1 CDKL3 LIG1 TRIM17 BPIFB2 SLC6A4 ZNF266 RIMBP3 ATG9A PRKG1 SH3BGRL DNAJC22 SYNPO2 SERPINB5 RGS19 DLG2 SLC14A1 SLC30A2 PRSS3 SLC44A2 TRAPPC2 SCAMP2 SMIM5 SH3BP5L RUMY2 WDR48 CD47 ZC3H10 ZCCHC3 PLG NUS1 AASS SRFBP1 TSPAN1 KITLG DHRS4L2 SLC4A1AP CHUK CCDC144A CLUL1 VN1R1 PRKCE CFHR1 WNK3 PVR SLC26A2 KCNQ5 VCAN DAB2 PIK3R4 RND1 STMN2 AEBP1 RBP5 MITD1 ADAM10 CSF2 ZMYND19 NBPF19 NDNF SLC26A11 CTSF JMJD4 SPRYD7 ERV3-1 RHBDF1 PPARG INKA1 CKLF ANKRD13B KDELR1 RNF39 RAB33A IGF2 APP SLC25A25 RABEP1 ARCN1 NXPE3 RANBP6 GGA1 SCAMP4 DBH HSPA1B TBC1D3H SPACDR TEP1 SPOCK1 GAK OSBPL8 ZNF750 LSM4 VLDLR SPANXC TMEM39A CYB5A AP5B1 DCHS2 PSMA4 STK11IP MED26 TBX4 DCP1B MMP16 ALDH1B1 PCDHB14 SAMD11 TAPT1 WASHC3 NDFIP2 LEPR APBA3 MIA3 NECAB2 HS3ST3B1 EXOC6 HACL2 POLR3H TOB1 PGBD2 CAT SQLE MTMR1 ZNF691 MDK YIPF5 ZNF215 ACOT8 TBC1D3I FOXJ3 HLA-E HES4 ZNF10 CKS2 PELI3 SNX8 LBH RASL10B LRRC37A2 PLGLB1 EVI5 HELLS VPS36 PTAFR CLCN4 QRSL1 GLTPD2 C1QC GLIPR2 SPEG SLC29A3 TIAL1 HYKK STT3A MAF1 HSPA6 ZNF586 SUSD5 RNF135 RLIG1 ATP6V1A EXOC7 FBXW11 HEBP1 CD55 FOXK2 SLC38A9 GNPDA2 DGKG PTPRB CDKN1B AP1S2 EBF3 ELOVL3 BTN3A1 IL37 RASA2 EREG CDH12 ZNF365 CALN1 DTD2 TPRA1 GRM1 CYP4B1 TRIM7 HFM1 CA12 PRKAR2A SOHLH2 GDI1 NEURL2 PAG1 SMIM8 TRIM44 DRAM2 NBPF10 F11 INTU FAM3B UPF3A FAM86B2 ZNF540 IL31RA OSBPL9 RGPD1 DOK4 EIF2B3 LNX2 XPO1 LIMD2 COL26A1 XK GPR180 FCHO2 ADAMTSL3 ARL6 CCDC74B PCDHA6 SGCE SLC22A3 PARG REPS1 METAP1D RIMBP3C CCL2 PLEK2 PLEKHA6 MIB1 MSLN MS4A6A C1QTNF12 PMAIP1 CACNA1H MYBBP1A BTAF1 BEND7 PIGQ TIPE2 BMAL1 IRGQ CARD10 SLC4A11 SMYD4 PDGFA YJU2B FMNL3 SP2 SENP8 EXOC3L2 STAM2 KCNT2 CACNA1A RAB11FIP5 SNX17 BAMBI LOXL4 PRRG1 TSLIG3A PCP2 PAX5 SYT10 ARV1 ZNF232 ARSD LDHA APOL4 SEC24D XAGE5 SLA2 SERPINF2 ERGIC1 CSRNP1 NIF3L1 PBX4 GDNF ADAM9 ZNF768 RFX3 CHCT1 SPATA33 ARPC5 CD59 LRR1 WBP4 WNT3 SLC5A1 USP6 JRKL ADAMTS7 PCDHB3 CLTRN SZT2 SYNC P4HTM PSD3 NDP PCDH17 GAB1 KLHL38 LCMT2 SERTM1 SH3RF1 ACBD7 MANSC1 TNRC6A HMOX2 CSK RAB11FIP4 GIMAP7 EXOC2 MAST1 MAP3K15 MTHFSD CREB5 PITPNA MPLKIP FPGT-TNNI3K WNT5B CD24 IFIT2 AP1G1 STX12 FYCO1 UBTD1 TMEM63A PODXL2 PINLYP LTK MEF2C SMUG1 ADAMTS2 SUSD4 GPRIN1 POR NEU1 TLNRD1 ZGLP1 NYNRIN ACAP1 PLCG2 PSME3IP1 ST14 ZNF302 PCDHAC1 NIPBL ZNF132 DENND3 LATS1 GABARAPL1 SLC39A5 CDC25A ABCB9 ZFAND3 COL14A1 RUNX1 OSTM1 LAMTOR1 HTRA3 PTPRZ1 DAPK2 RUMY1 ABHD5 DESI2 RRAGB GABARAP HTN3 SMOX IGF2R NRP2 SLC2A8 MUC5B MUC5AC RAB14 HAND2 HIP1 MYD88 MPO MARF1 GPC6 NHERF1 CHST14 TP53I3 C11orf24 KRT34 NOX3 L3MBTL4 GPC4 NBPF20 MAX ABHD14A-ACY1 ZNF341 TFDP2 TMED1 AP4B1 MYEOV BLOC1S4 NBPF15 LIPA YY1 TMEM121B SPON2 DKK3 GOLGA4 NEURL1B IL27RA FAM114A2 AP2B1 ARFIP1 INPP1 COPS2 HSPA2 MAP3K14 PPP1R15A GPR17 TPRG1L VSIG1 RGPD5 PTPRD RFFL ZDHHC20 SLC7A5 ITPR1 SPOPL AKT2 AP1B1 ST6GALNAC5 DACT3 IGF1R CPQ LAMTOR2 FGD6 SLC51B C19orf81 EML2 SBF1 UCN2 CFAP96 ESPN MUC1 VSTM1 C12orf75 ZIC5 SIKE1 PLPP7 DMRTA1 ABCG1 NCAN IFNGR1 SLC23A2 ASB7 DZIP3 CD93 ZNF638 SEC23IP UPRT TRAPPC5 NSMCE1 HERC2 FES EEA1 ASPSCR1 PDCD11 EFNA4 CPEB1 TBC1D3 CD68 HECTD4 HSPBP1 BICDL1 CAPN8 DRG2 ZC3H12B IL1RAP RBSN SLC9A6 CNPY4 TBC1D2B SLC6A14 SLAMF7 TDRD10 TMEM178B RGPD8 VPS37D ARMH3 RPIA AP3S1 WNT3A ALDH3A1 ARID4B PICALM CTSK RBMS3 SHLD1 CHGA NOL12 NAA35 RSBN1 MMP2 RSKR MATCAP1 TRIO URM1 TRIP10 DYRK4 ANKRD2 CPSF2 COLEC12 CTNS HAPSTR1 ZNF644 ZFYVE16 PTGR3 EIF1AD TBC1D5 WDR83 SAPCD1 DLC1 RASA4 ZNF133 TUSC2 RAMP2 TMEM184C GPRC5B TM4SF18 SFXN4 MVB12B PAK2 KIAA1614 FNBP1L DENND1A EPN2 PRR22 SEC23B FAM78B HSD11B1L DPY19L1 KLRC3 MARVELD3 PARM1 PODXL DTX4 PCDHB10 L3HYPDH CLDN7 HSPA8 EIF5A2 RUMY3 HSD17B13 SLC35F6 FBXW7 DDX31 BICD1 FAM219A COL25A1 PLA2G4F USP40 SLC48A1 ARID3A ZNF613 GSPT1 ADCYAP1R1 LPL IKZF1 BORCS8 CD63 BAAT ASPN ATP7A CTSA GRK2 APOA1 SCCPDH CPEB4 TMEM39B TOX4 VWCE CTSS DENND6A UGT3A1 KIRREL2 B3GALNT1 TGFBRAP1 AGTRAP ITSN2 VPS4B ULBP2 LOC102724197 ADAM15 TSPAN12 PHB1 IRAK2 PMEPA1 VWA8 RABEP2 VRK3 B4GALNT3 TMEM181 DPT COL9A2 TTLL6 LSM8 RGPD2 SEMA3A NMRK2 FOSB QRICH2 PSMB10 TPK1 ZNF605 COL22A1 AP3S2 HPR GULP1 TMEM87B BSG AXIN1 RGPD4 SNX24 HEPACAM S100B SMPD2 EEPD1 KCNIP3 TBC1D3L CKS1B TDRP SERGEF NUP98 CHEK1 DPP7 ATP11A FBXO16 BARX1 ADAMTSL2 EGFL8 NTRK1 AP1S1 AACS KIAA1755 TET3 ZNF442 PTPRN2 ITPRIP ITM2B PLD5 NBPF9 HLA-DPA1 GAL PDPK1 CALCOCO2 RAB30 LRFN2 ZDHHC17 PAXIP1 SMARCA1 GDF11 NBPF26 CADPS PCDH10 PIEZO2 TBC1D22A ARMCX4 LAMP3 IQCC ADHFE1 RAB15 GCNA TMEM164 GARNL3 SCAMP3 FNDC11 IQGAP2 LAMB2 IL33R CLTB NECAP1 RRAS PRAP1 TBC1D3E IRX3 ESPL1 CATSPERB IGIP SALL2 HBE1 GSAP TBXAS1 PPIP5K2 TCTN2 ADAMTS19 POLB MEX3C AP2A1 FKBP10 TFG ARHGAP1 TNNC2 PPP1R3D ACBD4 PDE9A RAB20 PACRGL GNL1 STARD3NL CHPF ZBTB39 ANKRD26 GAL3ST1 KCNIP4 EPHX4 REX1BD SLC6A15 ARL4D CASP10 UPP2 PIP4K2C VAMP7 P4HA2 OLR1 ZFP37 PEX13 VTI1B HOXA2 CNGA1 FTO P3H1 P4HA1 SLC39A3 PBLD TMEM234 ICA1 SLC35D4 ERICH2 CFB DAG1 SIAH2 SLC38A5 SEPSECS AADAT INSR TSPAN11 ST3GAL5 METTL6 HEXIM1 MYL3 PACSIN2 TCEA3 TRIM8 SRR PHOX2A FOXP2 CNTF GPR174 ZDHHC13 CROT SMYD3 CFH ATP6V1B2 SARM1 OLFM3 WDR54 SCRN3 PLPP6 ANKRD6 IRAG2 CTSH BTK HAVCR1 DAB1 SPATA21 CLN6 TYR EPN3 CERS4 ARHGEF25 INMT MAN2B1 PEX2 RGPD6 LLGL2 SNX21 POP7 LRRK2 GOLT1B ABHD14A SLC16A10 PDXDC1 TM9SF3 PIP5K1B FAM89A CIC CSMD1 SPA17 TAF1A TTL PITPNM2 RGL1 RALBP1 MGAM2 MSS51 ESYT1 SNX16 CCDC169-SOHLH2 CNTNAP5 RAET1G CTDSPL LAMA5 NBPF1 SAMD5 HP PIK3CD RGPD3 POGK KCNH1 SCN8A SCG3 NAP1L3 HCST RAB36 ARHGAP36 FAM43A SLC30A1 XAB2 TMEM165 SMIM17 DPP10 ZNF326 ATPSCKMT GPR137C ROS1 ZFYVE9 SHOX GRHL1 JUP CAV3 ALDOC MSI1 RAD51C ZNF813 CCDC32 IGFBPL1 C1orf53 YIPF4 PBXIP1 ITIH4 SPINK4 EVA1A SLC66A1 EEF2KMT ARPIN-AP3S2 VGF NET1 ACOX2 NKX2-1 IQSEC2 SPANXA1 RAB11FIP3 KLRG1 STMN4 CC2D1B PLXNA3 FIG4 RAB11FIP2 DUSP22 TMEM145 STEAP2 CSNK2A2 GGT1 TMSB4X NEK10 PPP1R21 ANKS1B IRAK1BP1 STAM LRRC37A3 PLA2G15 FSTL1 OXR1 CARF RABGGTB NADK PPM1J RAB3D PRX YIPF6 CAMLG FAM78A COPB1 GFPT2 KRIT1 MYPN KCTD8 DHRS13 ORM2 GASK1A AMER1 LAMA3 NREP PREX1 PIGP KISS1 TNFSF4 HSD17B3 SV2C VPS29 TRAF3IP2 NUDT5 CDK19 AUP1 CPM EPS15 COMMD7 FPGT TGFBR3L UBIAD1 PLA2G7 SYT2 DGKA GUCY2C VSTM4 TRPC1 PRSS2 ACOX1 HDHD2 CAPZB TMT1B ARHGEF10L KCNRG PPP5C MYL6B PSMD6 DENND4C TM7SF2 LRRC24 FGFRL1 KCNJ16 ITIH5 CBS STIM2 PTPN9 ZNF569 XRCC2 PIK3R3 F3 MSMP BAG5 SYT4 NUP62 ABHD3 SHISAL1 PMF1 SOBP PTPRA COL5A1 CTTN BMP7 DISP2 DHRS12 INHBE SPCS1 PAH TRIM62 INSIG1 RYR1 LSM14B NTAQ1 SLC43A1 COG4 CERK RHOQ MPV17L HLA-DMA ZG16B IFT38 CCDC190 BCL3 TRAF7 COL4A2 CHPT1 SPATA6 MKLN1 ZNF143 TMED2 CNGB1 CLNK TM2D2 NPL CTSC HPSE BTBD3 PAQR5 ZNF624 IPO9 DEPP1 CLSTN2 SLFN5 VAV2 ERGIC2 PCDHB16 TMEM248 ITPKA GTPBP2 TREM2 LRRC37A SLC6A3 AGTPBP1 ZNF469 ARHGAP30 RAB11B TAX1BP3 GALNT9 BCL7A UPK3B FLG OSCAR SLC22A23 GIGYF1 ARHGAP15 FLOT1 SMIM3 ANAPC1 PCDHGB2 NELFCD ABCG8 SLC33A2 EML6 SULT2B1 DCAF15 TOP3B KIAA1328 TRIM65 USP9X PAGE4 SIRT7 SDCBP2 IQSEC1 TPD52L2 RNF144A TXK PITPNB SNX25 RPRD2 SLC38A2 IZUMO4 C15orf61 RANGAP1 YBX1 MYOF ASAP3 NBR1 SYNDIG1 ITIH1 RNF26 DNAJC21 TRAPPC9 DNM1L DCUN1D4 KCNG1 TLCD2 NKG7 MMD NYAP1 GSKIP AGMO CYP19A1 CSNK1G2 NBPF11 BTG2 SPINK5 KLHL12

Column: 41467_2019_9024_MOESM6_ESM.xlsx-Fig_3c-Unnamed_5
Caption: the PRIDE40 partner repository with the dataset identifier PXD009994. The source data underlying Figs. **1a**  Source Data
Genes (1448): GRAMD1C SLC9A1 CRIP2 SLC2A3 AKR1B10 RET TDO2 INO80B MERTK ARID5B KIAA1958 ADH1C SUCLG1 PTPN22 C2orf72 ZNF276 ADAM12 TBC1D10A ITSN2 ADAMTS2 MICAL3 PURG KRTAP25-1 NEDD9 SLC3A2 RHOBTB2 ATP13A3 RFPL2 LY6K PRAP1 ZSWIM8 KATNB1 FBRSL1 KLRC1 FLNB BACE1 PI3 DNAJC9 PPP1R18 NRP2 ARHGEF1 AFAP1L2 METAP2 GNB2 PRIMA1 NTSR1 ATP10D SLCO1A2 SHANK1 SHTN1 HELZ CMKLR2 SORBS1 PGRMC2 MAP6 IFFO2 PPP3R1 C1orf35 SMAGP RAB3GAP2 CCDC124 AVPI1 PFDN1 KIF17 ARHGAP23 C17orf58 SUMF2 RIMBP3 SCN1A SLC40A1 TCIM GALNT10 GPR160 STX18 MMP15 TRMT13 DENND10 THBS1 TMEM229A SLC38A6 SAMHD1 PTPRK NHERF1 GPRIN1 DNAAF4 TNFRSF9 KCNB2 AQP3 PHF20L1 BST2 CYP24A1 AVEN SLC46A3 MYO9A TRPV2 VWA7 YES1 CD44 FLACC1 FMNL2 GFRA3 CEP57L1 PCDHB4 ATP2B4 PPL DUS1L RAD52 SKA3 CDK16 CFAP157 C8orf33 ENOX1 SCNN1D PHACTR4 NSFL1C ZNF785 DSC3 GCC1 BMPR2 CTNNB1 DCBLD2 PHLDB2 PAWR KIF26A MTCP1 ZBTB33 PHGDH PLSCR1 SCNN1G SLC35F5 ARHGEF12 ARHGEF15 ATXN7L3 PTPRR ABCA7 SLC43A1 HTRA1 IL12RB2 SLC1A5 TXNIP SMOC1 CCNYL1 AXIN2 TM4SF4 PAFAH1B2 NLRX1 VSIG4 PRKCH MICAL2 METTL25 GRB7 TRIM38 SDE2 CCDC69 NKX2-8 ANKEF1 FANCG IL12RB1 HIP1R PRDX6 ATOX1 CFAP299 CCNT2 SIPA1 GRK5 BCAR3 FABP5 CIB1 ALK ARHGAP29 WDFY3 IL7R DQX1 EXOC7 ABCC6 VPS8 PRTG COL6A2 STIP1 ABCB6 CCDC93 PTPN13 MLF2 CCND3 ITGA3 LENG1 PLAA PCDHA1 TMEM97 CD33 GAGE1 SYNGR3 LPAR3 CCDC81 WARS2 APBA2 MAPK8IP1 LSR PCMTD1 KANK3 GPATCH1 FBXO16 FOXN3 ZNF571 PDLIM5 CEP89 RNF114 ARHGEF5 LZTS2 ATG3 PLEKHG6 CTSF TM4SF20 TRDN PPP1R12B TLN1 TEX14 PLEKHA4 ACLY PPM1F NF2 RPIA CD2AP PRR7 BLVRB COMTD1 CAV3 DLG2 EPB41L2 SLCO1B3 EGFR WBP4 CLIC2 DNAJA4 CNKSR2 SOCS5 PPTC7 PAG1 LNX2 PKD2L2 TM2D2 NAIF1 ZNF227 RSAD1 DCHS2 EPB41L4B EPB41L1 PLEKHG3 VCPIP1 MTMR1 CORO1B UBE2C ADH7 KLC1 VPS50 MCTS1 CDH8 EEPD1 FLAD1 HAUS4 ADAP1 RASAL2 AAK1 LMTK2 NHSL3 MKLN1 CCT3 VANGL1 TACC2 CHRNA1 ANO6 PDCD7 LTB4R2 RAB43 PLIN4 SLC39A14 CTNNBIP1 SC5D OSBPL6 MRGPRF CCDC112 NPL COX6B2 UBASH3B TMEM176B MIB1 WDR53 PTPN12 SLC16A3 FSD1L HRH1 DNAJC6 ATP2C2 MEI1 MRPL42 ABLIM3 CNGA1 HAPLN3 KPTN GPR142 CD8B CXADR ANK3 GINM1 GPR27 HUNK SNAP23 VASP TXNDC11 HDAC8 CX3CL1 RIMBP3C PANX1 FCAR POLE LRRC26 MYO1B EEF1AKMT1 CAMK2B CUTA SVIL TRAPPC14 JAG1 BMX STK17B NCAM1 RELN CALD1 TRAF7 CFLAR NSD1 DPP3 SUGT1 ASAP1 KLK10 C1QBP NID2 DDIAS PRX ZSCAN29 MAP4K5 NUS1 FBXO41 SPATC1L GNB4 S100A4 CNR1 BRPF1 SLC7A5 FLCN RAPH1 PPP1R16A PALMD MARCKS DIAPH3 ITGB7 MAP4K1 ITGB8 PLEKHH2 ZNG1F PDHX CDH2 CREB5 MFAP1 OXGR1 HIF1A USP21 ASGR2 APBB1 BZW2 IL16 METAP1 SLITRK6 TCAF2 PI4K2A PI4KA PROSER2 DHPS EPB41L5 ZNF717 ODC1 AQP5 KLF9 SLC2A14 ARAP1 PPEF1 FAM163B TMEM139 ZNF655 LRRC69 PCDH7 GAPDH OR2C3 KRT75 UBA3 CCDC15 PLPPR5 EHD1 PDLIM1 IQGAP2 OLIG2 GAGE12J PTPN4 BBOF1 ABCB4 CEP162 CFAP251 STAC LIMA1 ZNF706 C12orf76 NCS1 ERAP1 PSMC5 BAG3 FARS2 TGM2 TMEM50A SLC7A6 NMB NOTCH2 ANO2 ETNK1 UBE2S PLCB1 DROSHA EHD3 ZNF185 CA14 NCOA1 REPS1 SCRIB LMCD1 TNFRSF10D PPP3R2 LPIN2 HYLS1 TIMD4 DCAF16 WIPF1 ORC1 NAB1 MNMIP1 TMEM121B PCDHB16 SLC39A10 RABEPK ST8SIA5 MRPL44 KMT2D KANK1 TEKTIP1 NPR1 GAB2 AGRN PYGL PSCA TGFBR2 TEK EPB41L3 C18orf21 NUP35 SYK TRIP6 GLRX NAP1L2 EPB41 DIAPH1 NIBAN1 MPHOSPH9 MAP4 CLDN23 DCHS1 EPHB1 COL16A1 PDE4D GPC3 GPRC5A RIPK1 RPGRIP1L ZNF510 LGR6 CELSR1 ALPI CD163 NUP58 FKBP2 PTPRM PPFIBP1 MTPN RASD2 FAM47E-STBD1 COQ7 MAP3K6 PTPRN2 TEX9 RPL36AL PKP4 CHRNA5 APBB1IP TTC17 ZNF598 CAPS RRAD GPC1 GHR LRRFIP2 SEC16B WDR12 MFSD2A GNAS UBE2D4 ENO2 SLC36A4 PPM1A AHNAK2 KLRK1 LPAR1 ERBB2 CROCC SPPL3 SLC38A5 NUDCD3 MDGA1 ROBO4 HYCC1 STAMBP KCNC2 GAGE2A PAPPA NT5E THY1 STIL SLC46A1 SLK KATNIP UBE3C CD248 CD48 AQP4 FILIP1 AFG1L SLC8A1 TICAM1 KRT77 RGS10 MSN PALLD GPR156 ZNF503 CD93 CHMP2A PARP6 UQCC6 PAK1 AADAT ABCC1 SRPRB ADSS2 SEMA3C RFPL1 ATP8A2 ZNF229 WASF2 ZNF688 BAIAP2 SSH1 BTBD8 CDV3 RIF1 PLAU CDIPT PRRT4 ENO1 PSMD9 HMOX1 ULBP2 BASP1 OCLN NCAM2 CD47 GAGE12D CHRM3 ACOT9 MYB TBC1D24 MOCS1 FMNL3 SMAD1 CLEC2A KIF21A ABCG2 SLC9A4 SYMPK WDR6 JMJD4 GAP43 PROM2 SYCP2 SLC4A7 EDNRB LAX1 TMEM258 PDZD2 SCIN PSD DFFA EXOC1 GCA ARHGAP36 NIBAN2 CEACAM5 TRIM4 ANXA1 FASN ATP6AP1 MPHOSPH8 RAI2 LSP1 LCTL DSEL DGKG ARVCF PLCD3 TCHP TMEM63B ANKLE2 PDGFRA C14orf93 PXDC1 BFSP2 SSTR5 XPO6 EXOC3L1 SNRK YIPF4 HSPB1 CDH13 LIG4 CD38 GUCA1A FZD1 KCNK7 PRRT2 RCCD1 ELN RHOJ TWF2 ATP2B1 PRKD1 ITGB1 ADAM28 PCLO CD99L2 GMIP RASD1 ELAPOR1 HOMER3 SLC4A2 BCORL1 ZBED3 RNF146 S100A16 CDC42EP1 TSLIG1 SDHB ARMH4 BEND6 UAP1 PALS1 ALOXE3 PPP1CB YOD1 ELMO3 FABP2 AMIGO2 MPI RABL2B C1orf116 SORT1 PLEKHO2 ACTN1 CTNNA1 GPBP1L1 C10orf90 TRIML2 ARMC12 PTCHD4 CDH26 AKAP11 SLC41A3 UCP3 STARD4 CEP295 CALCRL GOLPH3L RNF166 DIS3L CAMK2G RP2 NLGN1 KANSL2 GLO1 LINGO1 CRYAB HIF3A INTS12 DRC8 KIF5C GPR173 GPAT3 TBXA2R IFNGR1 PRXL2B PDGFC CORO2B SLC9A3 MRNIP TRPV3 TMEM254 PTAFR YTHDC1 ARHGAP24 ASH2L FAS TRAIP RTL3 NAPG FBP2 OSBPL10 CREB3L1 ATP23 HINT1 CYP20A1 RIOK2 LCP1 FCHSD2 LGALS8 FLT1 NECTIN4 EEF2 TULP3 ABCC4 BAIAP2L1 FIGN CRYL1 ANKIB1 ALPP OSGEP SPRED3 SLC45A4 KCNK6 RNF145 ANKRD13A MACF1 CTTN MPZL1 CPPED1 CSPG4 MYL4 CORO2A PODXL CIP2A ENC1 RC3H1 CCDC154 GAS2L1 TACSTD2 VIL1 TMEM268 RALGAPA2 CALN1 KNTC1 TNFRSF12A UBE2D3 EVA1A KLRC2 FLOT1 USP4 ASPSCR1 CAVIN2 DNAJB4 STYK1 MYO5B BTRC UBTD1 RABL2A CLTB SPATA12 BANK1 ITPRID2 GAS7 TGFBR1 FYB1 ARL4C ULBP1 SMPD2 NCKIPSD ATG13 FHIT APMAP ZFP90 FAM193A DCUN1D2 ZFP41 EHD4 RGP1 RASAL1 FXYD3 CHD9 FRMD3 ANXA13 ATP2B3 LAMA4 DNAAF1 LZTS1 ATXN10 PIP4K2A TMEM266 PALM3 OPHN1 SIGLEC10 GLIS2 OSR2 KCNJ15 DBN1 MYO1C CLXN PRKCZ ADAM33 CEP55 COMMD10 B2M RUMY1 CASP4 ANKRD35 IKZF5 SIPA1L1 MMP10 FLT4 TMEM222 DAAM1 RNF39 PCDHGC3 MFAP3L LAIR1 ZNF397 ERBB3 HENMT1 SPART IQGAP1 NUDT16L1 F2RL1 GAS2 LRCH2 MCF2L2 NCK1 SEMA4F ZNF839 PPP1CA CCDC62 TRMT10B ENAH PLS3 MPL RAB8A RSBN1L TTC7B SCAMP4 CYTH2 UTP20 TBC1D9B AMPH KIF26B GAGE10 HTR1B RAB13 CPAP PRRG1 PDZD8 SYVN1 TDP1 DENND6B GADL1 FAM222A UBE2QL1 ABI1 PEBP1 DDR2 FGD1 SSH3 CALML5 STXBP4 ZNF337 ZNF599 PGAP3 CCDC97 MKRN3 FZD4 ADD1 WWP1 DDAH1 L1CAM SNCG RPSA MCAM CFL2 GPI TMEM183A XIAP ANKRA2 LYN CAVIN1 PALM ODR4 RPL36A-HNRNPH2 SEMA6D OLR1 SLC31A2 ETS2 UBE2A KIF19 HMGCS1 SLC12A2 CLIC5 LONRF3 TSG101 MCOLN1 FGR PXK EFHC1 FZD6 FILIP1L C1orf74 GNAQ JUP PCDHGB1 PPP4C ARHGEF26 ARID2 DHRS7B PCDH17 LRRC45 EHD2 SYNC ACKR3 SLC2A1 DRC4 SLC19A1 STK17A RSKR ATXN3 RFLNB FSCN1 ABHD3 FAM171A1 SPAG16 LRRIQ3 SORCS1 ARL15 EIF5 RILPL1 UBAC1 CEP15 RUMY4 PPP2R1B MAS1L HCLS1 SLC17A5 GALNT15 MYH11 DAB2 GNB3 UBXN10 ICAM1 FFAR4 SUSD2 GPR50 DCTN6 KIT ARPC5 UBQLN2 GSR EIF2B2 ADGRG2 FHL1 MAP2K7 OSCP1 SLC7A2 DYSF ABCC5 ITGA7 DMWD GAGE12E SPG11 ASB5 ZNF10 RFPL3 CRTC1 EPCAM OTULIN ITGB4 EIF5B UBE2B NPFFR2 TEC ANPEP EFR3A CD79B IL13 HERPUD1 PTPRS LAPTM4A PTPRB MATCAP2 MUC1 HPS3 LAMTOR1 TES TIGD7 RYR2 PFAS NTNG1 ARID4A SMAP1 MARK2 ARHGAP22 DUSP15 CSF1 NDC1 MAP2K1 PRC1 PRRT3 IL15RA NPTXR RDX SRPK1 SHROOM2 L3MBTL1 GIPC1 MYH9 COPRS C9 CCDC83 ARHGAP40 MET KLC2 METTL15 HARBI1 ZNF620 COLQ BFSP1 PIGN RAB23 PCDHGA7 CFAP418 ZNF407 MAPT ATIC NFE2L2 GNAI2 ZNF20 TASP1 CD4 C3orf38 NGFR TPD52L1 COBL ROM1 STAT2 ARK2C HYDIN GAGE12C SLC10A5 ADAM10 HSH2D PVR CDC42SE1 FMN2 CNTD1 PLAUR ARHGAP19 VWA5B1 EPB41L4A SLC38A7 MPV17L2 TBC1D30 SYT4 AFDN DLG1 ZNF783 PCDHB10 RASGRP1 ZMYND10 SLC30A1 PIK3CG CMTM7 CYFIP2 AHNAK GPR63 EFCAB7 TRIM16 ADH1B PCDHA4 CLCN6 RTL4 FLNA TRIB1 CDH1 ADD3 DDX60L SLC2A12 UTRN ZNG1A CA9 CLMB IYD CCBE1 CAMK2A PARD6G AMER1 PIGB HSPG2 TPRN SGCE RTN4R CTXN1 ALDH3A1 GNB1 CLCN5 MUC20 ITSN1 AKAP12 ACIN1 RELL1 TOM1 ZNG1B PDAP1 CGN ATP1B3 BOC GBP4 COMMD4 TRAPPC13 ARHGAP18 PTK2B GLP2R SERPINB3 SOD1 S100A2 RAB26 ADRM1 FBLN5 JAK2 TMEM101 ANKS1B NMT2 ERC1 PDE4A SPINT2 ZFYVE28 WNT8A KDR CDAN1 ME1 ARF1 UBR2 TMC5 ADORA1 PLXNA3 PALM2AKAP2 CIAO3 TRMT1 CLDN4 AQP1 EPS8L2 CST6 NEO1 SEMA3D FTCD C19orf38 PCDHB12 N4BP2 VAMP5 CBY2 MISP CFAP97 ZNF79 BICD2 CTSV CMTM4 SUCLG2 SCN9A PACSIN2 GPR157 C19orf33 TMEM245 ABCC3 CTNND1 RUMY2 CD81 FCGBP EPHB2 FBXO38 PITPNM3 AKAP10 GPBP1 PIRT IL21R ARHGAP33 RASSF3 ASPM CACNA1E CCDC24 TTLL5 XRN1 TM4SF5 BCAR1 OR8S1 ZGPAT SFSWAP MR1 DHDDS ABCB11 IL6ST FLRT3 BLTP3B GRPR ALPG SDC2 PANX2 ADGRL2 MMACHC PTK6 MADD LUZP2 STAMBPL1 PIGW ENO3 SLC5A3 FBLN7 EZR ZDHHC20 ARHGAP21 RUMY3 SNX9 CDC42EP4 SH3BGR ZDHHC22 NOS1 ZNF646 FEN1 BTN2A1 THBS2 GAGE13 STOML2 S100A13 FBXL2 RECK CC2D1A GFOD1 OGT ADAMTSL4 LHX6 TOLLIP OAS3 MYOF ROBO1 FLNC LASP1 PAQR8 GAGE12G RIOK3 PAK4 ATG7 ERBIN ACTR6 PIK3AP1 HTR7 CDK5 CRK DDIT4L DPYSL2 PSMC6 ZDHHC5 GAGE2E PPP1R16B ZNG1E HCFC2 TJP2 NMT1 SPINK13 CKAP5 TRIM44 RCSD1 ITGB5 ATP6V0A2 HCK LPAR6 PACSIN3 AMDHD1 RIMBP3B PLD1 DAGLB IFIT5 CNNM1 IFRD1 PPP6R3 SDC4 PLCD4 CRLF3 MYO3A MYO10 CNNM4 AP2M1 KLK7 PNCK PIP5K1A SPSB4 NGEF LGALS3 ADD2 RALA SCEL FYN CORIN KISS1R TNFRSF11A VTCN1 PCDHB6 CCDC8 RAPSN GRK3 FAIM CSF1R FAM47E SRC CFD SLC16A1 EHBP1 RND1 MBP SUPT6H SLC16A2 LRRC17 GAGE12H LAMC1 AKR1B15 TTC23 HAS1 IGFL2 VPS36 SRD5A3 RAB27B CAMK2D TRPM4 STX4 CDH4 UNC5A TTLL12 PAIP1 CAVIN3 B3GALT2 NHERF2 RPL36A MTM1 CYBC1 PGLYRP4 GRAMD1A ASIC1 SPN ZSCAN22 KLHL41 PSTPIP2 PHACTR1 HLA-A RNF149 SPPL2B CAP2 LONRF1 NKTR DOCK4 FUT2 ANKRD42 UBE2D1 HAUS7 ISLR SPHK1 VMA22 AMACR ZNF277 SPINT1 XPC GCLM ARHGEF28 CD46 KCNS3 ZNF2 TYW3 UQCC1 NCKAP1L RSPH3 SRRM3 LRP12 PRKCA ADCK5 LRRC15 TRIM71 EFNB1 MIMS2 TMEM218 USP20 NCKAP5 NMBR UBA52 COBLL1 AGER MMP24 CD9 DXO FBLN2 PLPP1 HYI WDR13 MYSM1 GTSE1 ENKD1 IKZF3 USP2 SIN3B PRICKLE3 OBSCN SLC16A7 PCDHB11 SYTL2 PCBD2 CD34 SH3PXD2B ZNF18 EHBP1L1 UBE2D2 PHLDB3 ARHGEF11 UBAP1 ADH1A CCDC107 ADRA1B ZSWIM1
